Source: Rummagene, which extracts columns of genes from supplementary tables. Genes are given as human symbols even where the study used another organism, and not in the table's order.

Genes (5): FOLH1, ERG, PSAP, HOXB13, NKX3-1
Column: ijms-18-01151.nxml--Marker; ijms-18-01151.nxml--Antigen
Caption: protocols that are in routine use at the Institute of Pathology, University of Bonn (**Table 2**)  Antibodies used for immunohistochemistry in this studyPSAPSAPPSMAProsteinAndrogen Receptor (AR)ERGNKX3.1HOXB13

Paper: PMC5485975
